Paper: PMC6901527
Gene lists read by software from the paper's tables and supplementary files (Rummagene). Names were converted to human gene symbols, whatever the organism studied; row order is not kept.

Column: 41598_2019_Article_55197.nxml--Gene
Caption: yield and purity were determined by spectrophotometry. Only samples with an A260/A280 ratio above **1**  PCR primers sequences and expected amplicon sizeETS1HPRT1PPIASCN5ASIK1SLC9A1SNAI1TWIST1ZEB1
Genes (9): PPIA SNAI1 HPRT1 SCN5A SLC9A1 ETS1 ZEB1 SIK1 TWIST1
